Source: Rummagene, which extracts columns of genes from supplementary tables. Genes are given as human symbols even where the study used another organism, and not in the table's order.

Genes (2060): COPA, PIAS2, FKBP2, PRDX6, RPS27A, UBE2F, NIPSNAP1, LDHD, NDUFA5, YWHAQ, DYNLL1, COX5B, MYL6B, C6orf136, NDUFAF4, AKR1C3, DHX9, SNX6, DHRS7C, ENO2, MICU2, KHSRP, PFKL, ECHDC2, ACADSB, ECHDC3, RTN3, CUL5, PRKG1, MTX1, PDAP1, MGST3, PFKFB1, CAPN3, NDUFV1, CMPK1, ESD, TXLNB, PDIA3, DYNC1I2, MRPL19, F13A1, SIRT3, EML2, PGM3, MRPL38, NPEPPS, IBA57, CMYA5, GRHPR, GYG1, MAP2K3, HAGH, PTMS, CCT6A, PSMD13, APEH, KRT14, AGK, HNRNPH1, SUGT1, TFAM, RCSD1, KYAT3, GPS1, CHP1, HEBP1, SNRPD3, BCO2, FN3K, QARS1, CUTC, SCRN2, COPS2, CCT3, RIDA, OPLAH, TSFM, YBX1, COL14A1, TPM1, LCP1, SCFD1, UBE2K, SYNE2, RPL31, DYNC1LI1, CUL3, MAP4, SLC16A3, PRMT1, PPP5C, NIT1, TST, COL6A1, IFITM1, EIF2B4, GPHN, PITHD1, PGD, PLN, YARS1, AKR1B1, GSTZ1, LDB3, SLC25A20, RPS15, TPM2, BAG3, PHYKPL, EEF2, NUCLEOLIN, RDX, TAPBP, RBKS, SARS1, SEC24C, RAP1B, AP1G1, MGST2, ACTN3, BUB3, MSRB2, LANCL2, NUDT2, PDXK, GSTO1, LTBP3, PPP1R14B, UBE2V1, MRI1, YWHAG, AKAP12, VDAC1, NONO, BOLA2, ALDH1A1, C11orf68, DPP7, TSPAN8, IARS1, DDX6, ATP5MF, SDR39U1, FBLN1, RAB5C, UCHL3, PRXL2A, BCKDHA, PRKDC, KRT2, UNC45B, EPRS1, MYH9, PCBP2, GSTK1, FN1, GNAI2, GSPT1, ALDH3A2, PPP1R12B, PALLD, SDHB, MT-ND4, ALYREF, MMP24OS, SSU72, TSPO, TTC38, COPS3, CDH13, FYCO1, FXN, HSD17B12, OPA3, WDR77, SNX5, SOD1, EZR, PAFAH1B3, HSD17B8, MTIF2, TOM1, PPP2CA, LGALS3, MARCKS, HSPB7, NDUFC2, MTPN, IDE, XPO7, DTNA, UBE2L3, EIF2S3, ACTA1, UBAP2L, TMCO1, CTTN, EIF3M, KPNA6, PCNP, COL7A1, CACNB1, ATP5PF, LUC7L2, STX4, CHMP5, STBD1, HDHD2, MAP2K4, ATXN10, SNF8, ATP5F1D, NDUFA12, USP24, MSI2, STAT5B, MRPS18A, SPATA20, ARF4, JSRP1, TIMM50, DNM1L, NUBPL, CKB, TNPO1, RPS15A, SGCG, MRPL9, PPP3CA, FSCN1, RPS10, CLIC4, PRELP, TOMM5, MT-ATP8, SERPING1, PREX1, HUWE1, GFM1, SNCA, PRDX4, HSPA2, OTUB1, CNBP, MPST, MLX, HNRNPH3, ETHE1, NDUFB8, USP5, DDX39B, PIP4K2A, SYNJ2, THEM6, HACL2, H1-0, NDUFS4, BABAM1, CBR1, PLIN4, HMGB1, PPP6R1, ERI3, ADSL, GPX3, RPL7A, VPS36, COQ7, CSRP3, PUF60, ATP5PB, L2HGDH, CBR4, PLIN2, SERPINF1, PLGRKT, CRYAB, FARSB, EWSR1, MYO18A, HNRNPM, DENR, NEB, LRG1, ATP5ME, BCAP31, FBP1, ERGIC1, SRSF3, VCAN, FTH1, LIMS3, IDH2, DDB1, ARPC5, CSTA, CDC37, AKT2, ELOB, TARS1, TIGAR, SERBP1, APPL1, TRIM72, NDUFA8, PRKAB2, NDUFA9, AKR1C1, CHDH, UCHL5, LAMC1, OXSM, AP1M1, SDHA, HCFC2, MRPL50, SSBP1, TPD52L2, GNAS, EEF1A2, RPL36, CRKL, NFIC, CYB5B, PDLIM5, FDX1, SEPTIN7, NUCKS1, TFG, NME1, COX7B, JCHAIN, KLHL40, RRAS, CTSD, APRT, FLNC, NDUFS5, SRSF11, MYOF, PIN4, PSME2, PARK7, TAGLN, COX6C, JPH1, GSS, ACOT2, OCIAD1, FLT1, S100A13, EIF1AX, HDGF, CPT1A, SEC13, TIMM13, TRIM25, COPS7B, ISOC2, MRPS35, MTM1, ERLIN2, STT3A, MVP, DCPS, DNM2, MYLK, UTRN, ALPK3, MB, PPME1, SIRT5, PSME4, DLD, CHCHD4, VPS13C, EMC3, ASMTL, SNRPA, PPIB, DPP3, TIMM8A, MFN2, SMTNL1, AP2B1, VARS1, ALDH2, TPSB2, NUDT19, FNDC3A, RAB2A, AP2M1, SAR1B, ABHD14B, PSMB4, TPD52, KRT8, G3BP1, NAA15, MYOZ1, CDV3, NDUFA7, SLC25A13, TXNDC5, AP2A1, WDR44, TMED10, PLCL1, RPS21, PPM1B, SZRD1, TMEM109, ATP1A1, ETFDH, TXNRD2, UBE3A, LAMA2, MOGS, METTL26, GGCT, OPTN, MARCHF5, COQ8A, UBE2D3, CLPTM1, TOMM22, ANXA5, TOM1L2, SARS2, EIF3K, EHBP1L1, XPNPEP1, CD81, RPL8, PSMC6, TMED1, MYPN, SND1, GNPDA1, SAMHD1, LRBA, PSMC2, GHITM, MAP2K6, ACSL3, MRPL1, VAPA, RTN2, TMED9, PGM5, CDC34, CES2, PSMB3, CPT1B, COL18A1, PMPCB, NT5C1A, ACTB, TBCE, ACADS, ATP5PO, MYCBP, SORD, GLTP, CASQ1, EHD2, MT-CO3, TXN, BIN1, DMAC2L, CA3, DNAJA3, AAMDC, GRB2, KIF5B, TRMT10C, OSBPL1A, MRPL12, BABAM2, HLA-A, TMT1A, PPP3CB, PSMC5, ARAF, ATP2A3, EEF1G, GSN, RTCB, MYH3, CD38, AZGP1, AASDHPPT, OGDH, PRKAA1, RPL30, ATP2A2, CACNA1S, RPL18, TOMM70, FBN1, COX7C, HSPBP1, TKFC, OLA1, TUBB6, SLC35A4, ACSS1, OXSR1, UBE2Z, CD59, MECP2, GMPR2, ME1, AIMP2, TNS1, IMPA1, TNNI2, UBQLN1, NFU1, HADHA, AFG3L2, MT-ND2, PDLIM3, UGP2, JPH2, DDRGK1, DDOST, GOT1, SLC25A3, LCMT1, EIF3J, ASPA, IST1, SUCLA2, GSR, LYPLA1, HSP90B1, AARS1, NDUFA10, LAT, EPHA2, APOL2, CAVIN2, CYC1, TMX2, PPTC7, PFDN5, CBX3, PABPC4, ROMO1, RPL35A, PAIP1, PSMA6, BGN, CTBP1, DNAJA2, HMGCL, DNAJA1, ARPP19, TARS3, GSTM2, STIP1, COL3A1, ISCA2, IARS2, COL4A2, PCBP1, BPNT1, HDGFL2, TBC1D17, TMPO, TPM4, PVALB, PSMA3, AK2, AKR1C2, PDK2, PLP2, LUM, DHRS11, MPC2, DCTN1, HK1, DCD, NDUFB5, PHKA1, ATP6V1H, TMLHE, CAPN2, HINT1, RSU1, UBQLN2, CCDC137, GSTP1, FDPS, SH3BGR, CP, ELOC, RAB21, SEPTIN11, DEPTOR, TPPP3, EIF3I, HADH, RPL13A, RPL13, USP15, NDUFA2, TIPRL, PSMD8, EIF2B1, PRDX5, DCTN4, GLRX, MICOS13, DYNLT1, TUBA1B, CD151, KPNA4, SERPINH1, RPL38, PITPNA, IDI1, ENSA, ATIC, BCAM, COBL, MSN, GNB1, RACK1, HINT2, SCARB2, PDHB, IQGAP1, CALU, CHMP6, PTCD3, CST3, KLHL41, TBCA, ARHGDIB, PABPC1, AUH, GPC1, GDI1, DMD, SUCLG2, RABGGTA, COL15A1, PNPO, ANKRD2, TECR, TMEM11, RPLP1, PGRMC1, PRKCSH, ACADM, ABCF1, VAT1, AK3, ETFA, RPS6, GAMT, RABEP1, ATAD3A, SRP14, CZIB, ESYT1, IMPACT, NPC2, MT-ND5, TATDN1, PGRMC2, MYH14, VPS26A, PSMC1, HSP90AB1, SLC1A4, NOL3, MTHFD1, COMMD6, ACOT9, RAP1A, RPL29, STK38, OSTC, ALDOA, CPA3, MCM5, TOMM40, COX8A, VBP1, PANK4, ENDOG, SLC25A46, ARF1, COQ10A, MRPS18B, CLASP2, ACAA1, APEX1, HSPA4, NTPCR, TACC2, DLAT, ANK3, PLPBP, EMD, ACTR1A, AKR7A2, MUSTN1, ALDH4A1, RAC1, PFDN1, PAFAH1B2, STAT3, TUBA8, ARPC1A, PCYT1A, MRPL47, RAB6A, IFT81, CAPZA2, TMEM205, YWHAB, SRL, GMPPB, CLU, ALDH5A1, COPS4, PDLIM7, ATP6V1G1, FAM162A, ADH5, SYNM, SHMT1, COA3, MTARC2, CAMK2G, ERP44, SGCD, SUMO2, KPNA3, TAGLN2, EIF6, HLA-DRB1, HNRNPD, HLA-B, CRIP2, HSDL2, RPS5, VPS28, TIMCC, FIS1, MCEE, PHKB, ARL1, ETFRF1, CAVIN4, TNNC1, SNX12, FAHD1, GLOD4, USP14, BCAP29, CRYBG3, DPT, DCTPP1, SLC25A11, CTNNA1, RPS27, PHPT1, ACTR3, TCAP, UBXN4, ESYT2, AGMAT, SNX2, MOCS2, WDR1, IPO5, RTN4IP1, FLNA, TUBA4A, MT-CO1, SELENOW, HSP90AA1, ECH1, PPIC, ATP5IF1, STAC3, DNAJB4, UBE2N, HSPB3, EIF2S1, RPL27, CMC2, TKT, COASY, ECPAS, SRI, SH3GLB1, AHCY, AMPD3, LONP1, CNPY2, ADHFE1, RPL28, COL4A1, MECR, HCCS, COPS7A, MYL2, NDUFS8, UBAC1, BTF3L4, SAR1A, LGALS1, IL18, TIMM44, DPM3, EIF3H, RAB12, FKBP5, CD99, KPNB1, GPI, TSN, RPL15, ALDH1L1, PPP1CA, LDHA, UQCR10, ATP2B4, SLC29A1, AGL, HMOX1, SSB, RPL37A, OSBPL11, PLAA, PSMA5, DDT, EIF3L, ASAH1, NDUFV2, LRMDA, SEC23IP, SNAP29, KTN1, PSMD9, MMGT1, CHCHD7, ACACA, MAP2K2, KPNA1, ACTN2, ITGA7, DNPH1, MAPRE2, MPC1, APOD, TCEA3, PGAM1, PPP1R7, MT-ND1, PLIN3, COX4I1, DEK, ATAD1, SPPL2A, PSMA1, PTPN11, TNNT1, MIEN1, SLMAP, HSPA1A, MARS1, EIF3D, NIPSNAP3A, BPGM, TXNRD1, DCUN1D1, FABP4, ASS1, GNG12, CLUH, PSMD4, NDUFS3, RPS26, GAA, TTN, S100A16, UQCRB, ARIH1, HSD17B4, MT2A, ILK, BST2, CAPZA1, CD47, EIF4G1, PMPCA, ARPC1B, UBE2R2, GRSF1, PSMA7, MTAP, AGO2, UGGT1, DGLUCY, MAPRE3, RYR1, MYL12B, MRPS25, TRAP1, MYH7, EEFSEC, NEDD8, FAHD2A, PDXP, CAB39, STOM, SGCB, RPL3L, FSD2, DARS1, BCS1L, MIF, LAMP2, ATP5F1B, PRKAR2A, PEBP1, RDH14, STRN3, LPP, DDAH2, ACSF2, CCDC47, IPO7, DDX19A, HIBCH, PURA, TARDBP, EHD4, EHD1, SQOR, HSPB8, COQ6, SARNP, PDPR, ACO1, CHCHD3, TXNDC17, PKIA, EMC1, APOE, ECHS1, CYB5R1, SORBS1, H3-3A, ADD1, ALDH9A1, MDP1, PSMA4, SLIRP, SFXN4, TSLIG3A, APOBEC2, UCHL1, MRPL22, TBC1D4, ENDOD1, DCTN3, FKBP1A, TPI1, PSMD7, NDUFB6, ACAT1, RAB1A, AIFM1, THRB, RPL10A, CACNB3, RPS28, MRPL21, DSTN, NPEPL1, DDI2, ABHD11, SLC25A5, KGD4, GBE1, ARPC5L, MRPL11, CELF1, DYNLL2, CARS1, DYNC1LI2, HEBP2, TTR, CTSB, PIN1, TMOD4, TMEM70, PUDP, RBP4, RARS1, PAICS, SKP1, ARF5, PSMB6, MRPS5, SPCS1, SCO1, ACTN1, FARSA, HIKESHI, DIABLO, OSGEP, CKMT2, PRKACA, GCLM, NDUFA1, LARS1, SBDS, SF1, MAVS, DBI, VWF, HHATL, MCCC2, EPB41, PSMB1, PFN1, RRAD, CALD1, MYOZ2, RNH1, DAZAP1, LRPAP1, MAP2K1, DHRS7B, STUB1, TSG101, RUVBL2, TNNT3, ME2, SGCA, COPS5, DCXR, TXN2, PFDN4, RPN1, ARHGAP1, GLO1, DCTN6, SH3GLB2, NAA50, ATP6V1B2, VWA8, TRIM54, MBNL1, PDE4DIP, GPX4, TIMM8B, LMNB2, HNRNPU, SPRED2, PDK1, NARS1, RALA, TMEM230, PPP3R1, HSPA9, UBA2, AKR1A1, ZYX, PYGL, NDUFB7, PPP1CB, PPA2, FABP5, MRPS21, RPS17, MTCH2, DCPH1, MCU, MRPL13, NAP1L1, UBN2, MCTS1, DHRS4, TUBB, TOR1AIP1, COQ3, ATL2, GNB2, FUBP1, USP9X, RPL36AL, DPYSL2, EIF2A, MAT2A, ECI1, RPS12, UBL5, PPIL1, KARS1, NHLRC2, DNAJC11, CCT2, P4HB, PADI2, SULT1A1, SDHC, NDUFAF2, RNF114, HNRNPH2, PRKAG1, PXN, NNT, MICU1, PMM2, TOR1AIP2, PDCD6IP, VPS25, CCT8, IDH3G, NUMA1, SVIL, MT-CO2, RPS4X, GLIPR2, CANX, CLIC5, ACY1, OXCT1, H2BC4, ASPSCR1, MYBPH, SPEG, TALDO1, MYOM1, DAG1, PEBP4, PM20D2, PTGES3, LMAN1, ACP1, NGLY1, OBSCN, STOML2, RPL26, CAMK2A, CPNE1, UQCRFS1, RRAS2, COQ10B, MRPL4, IMMT, SFPQ, NAGK, LANCL1, DCTN5, ARIH2, NDRG2, ERAP1, RTCA, NUDCD2, NT5C, RPS6KA3, MYOT, CFL1, LMCD1, PPIL3, BLMH, CDS2, WARS1, DDAH1, BAG2, PDCD5, IMPA2, TNNC2, NDUFS7, PEPD, SELENBP1, DNAJB2, CNDP2, RAD23A, PREB, DNAJA4, ILF3, SLC25A12, SEC61A1, COQ9, STIM1, COL6A2, S100A4, ACO2, ERO1A, TACO1, PYGM, MAP3K20, TCP1, UTP15, SPTB, MDH2, FHOD1, CCT5, RBL1, TMEM43, UBXN1, RNF181, YBX3, RPA3, BCL2L13, VPS4A, MCCC1, SLC27A1, EIF4H, SLC25A24, HNRNPR, SCP2, CPNE3, ACAD9, ANXA7, CHMP2B, TMEM245, BANF1, ADI1, MPI, AHNAK, MRPL40, RPS20, PPP1R3A, CAT, PFDN6, MYOM3, PRPSAP2, GANAB, NADK2, BKGD, CKM, PAFAH2, SYPL2, TWF2, IMPDH2, NUP133, PSMC3, EIF3F, MXRA7, RPS13, STX7, S100A1, RAB5B, DPYSL3, DCN, CAP1, CAMK2B, CNIH4, SYNPO2L, CLTC, SERPINB1, UQCC5, TPM3, PAK2, FHL3, COX6B1, NDUFS6, HSPA14, SRSF1, HSPB6, ALAD, DBNL, FKBP4, TPP2, FXR1, CASQ2, KDM5B, VPS35, ZRANB2, TMX1, EIF1, HNRNPA3, LTA4H, HYOU1, LAP3, CLTB, SLC25A6, PFKFB2, CACNG1, MYOZ3, PPP2R1A, LSM8, CD36, COA6, IVD, YKT6, TPT1, KRT5, VDAC3, CUL2, ABLIM2, ERP29, CSRP1, CAND2, ITGB1, NT5C3A, NRAP, NUDT3, UBR4, CSNK2B, ACTN4, TIAL1, HDLBP, SNX3, TBC1D24, SLC44A2, ADRM1, COMMD7, CISD1, PSMC4, RPS16, MYL1, SETD7, ST13, HIBADH, CLCC1, SPR, CCDC124, MAPRE1, RPL6, RPL11, TOLLIP, CAPG, CFL2, VCP, ATP1B1, CALM1, PSME1, HAT1, NDUFB3, RPL23, FH, MRPL36, BZW2, HSD17B10, ARL3, UBE3C, SUPV3L1, MEMO1, ACTR2, DCAF8, ARL8B, NIPSNAP2, UBL4A, SPRYD4, SMTN, RPA1, CYB5A, KRT1, SFXN1, PSMD2, DRG2, THBS4, NPLOC4, TES, CA2, SCRN3, ASPH, EMC2, RNPEP, CPPED1, SEC23A, DLST, NAXE, CAND1, NAE1, PDHX, ANK2, RAB14, NSF, GYS1, CDC42, UBA1, RPS11, PCCA, C1QBP, LACTB2, UBE2D1, RPL10, NES, ADIPOQ, H6PD, CSE1L, NXN, COL1A2, LASP1, ADH1B, ATP5F1A, KRT18, MYL6, THAP4, TIMM9, PACSIN3, ANXA4, ANXA2, PRKAA2, THOP1, RBBP7, TMSB4X, SUOX, PPP2R5A, MRPL37, PCCB, PPA1, MYH11, HARS1, SOD3, RAB10, PLCD4, CAST, ARHGDIA, NUDT9, GSTM1, HSPA8, PA2G4, MYH8, ENOPH1, CHMP2A, RNF123, TMX4, HINT3, VPS4B, HSPB2, APOO, NDUFA3, XRCC5, MTDH, FAM120A, USO1, MAPT, ATP1A2, ARCN1, CRAT, SMYD1, PRPS1, NPM1, PARP1, ABCE1, EFEMP1, AAMP, UQCR11, CALR, EIF4A1, S100A8, RDH13, TNMD, TMOD1, WBP2, EDF1, EEF1A1, UFM1, PPIF, RPL23A, AKAP1, ATP6V1E1, NDUFS2, SQSTM1, PSMD14, BLVRA, CLIC1, LMNA, GAPDHS, P3H4, UQCRH, GLUD1, COL6A3, DNPEP, LPCAT3, CLINT1, NSFL1C, RPL19, PELO, MRPL54, CAMK2D, RPS19, HSPD1, RASA4, HBS1L, ALDH7A1, VCL, OSBP, DEFA3, SUCLG1, COX7A2, COL1A1, TRAPPC3, EIF3A, CS, XIRP1, FABP3, HSPG2, ACOT1, ALDH6A1, SMPX, NEK9, PTRHD1, CUL1, MYH2, PARVA, SNTB1, COPS8, U2AF2, RAB35, SUB1, SEPTIN2, CYB5R3, SERPINF2, BCAT2, NID2, KRT19, ELAVL1, RAN, LETM1, PARVB, NAXD, HNRNPL, NACA, MAOA, BZW1, BSG, LAMTOR1, AP1B1, PRMT5, EEF1D, SF3B2, PSMF1, HADHB, PPP1CC, PSMB2, STXBP3, DCAF6, DHX15, SSR4, UBE2M, EIF3E, LMOD3, AIMP1, FLOT2, ADSS1, UBXN6, EIF3G, DENND5A, SLC20A2, MMAB, CCT4, DES, COQ5, ARL6IP5, MOB1A, NUBP1, NDUFB11, NME2, MYO6, RPN2, ADK, SEC61B, COX6A2, LYPLA2, PSMD3, HRC, CSDE1, ANXA11, BROX, NID1, PYGB, TYMP, GMPR, FTL, RTRAF, PYURF, DDX1, DYNC1H1, IFIT2, COMT, ACOT13, NEK7, USP47, SERPINB6, SYPL1, PALMD, RPL18A, PLEC, PREP, UBE2V2, TLN1, GART, YWHAE, PEX11B, NDUFB9, PDHA1, RPL35, PSMD11, ISOC1, METAP2, GCDH, KLHDC8B, PRKRA, TIMM10, CPT2, YWHAZ, GPD1L, UQCRQ, ZBTB9, AHCYL2, MRPS15, HSCB, CAPZB, LAMP1, BBS4, OPA1, PCBD2, EIF4B, PCYT2, NIPSNAP3B, CLEC3B, NDUFA13, NMT1, PGAM5, TMEM126A, SH3BGRL3, RPL14, GPD2, RPL7, RPS2, MYH1, PRPSAP1, SDHD, PSMB7, GALM, PDP1, APOOL, BDH1, RPS23, EML1, CAVIN1, LNPK, MTX2, RPS14, SEC22B, LRRC20, CRELD1, EIF3C, HMGB2, DCTN2, JUP, PRKCQ, LMOD2, MAN2C1, FGGY, CACNA2D1, COX7A2L, EEF2K, SSPN, CKAP4, SLC16A1, MYLK2, COPB2, HSPB1, S100A9, ACADVL, CAPN1, CMBL, RBM3, LAMB2, ETF1, MACROD1, NIBAN1, PAFAH1B1, NAPRT, NUDT16, GAPDH, PITRM1, BTF3, QKI, ECI2, MMUT, PPP2R2A, DDX3X, TRIP10, XPO1, NIF3L1, MYH4, SHMT2, CAV1, ACAD8, SNU13, COPS6, BAIAP3, TGFBI, RPL12, EPS15L1, FAH, JAGN1, CHMP4B, SET, ABHD10, FLOT1, TLN2, ANP32A, PSMA2, ATP5MG, HPRT1, SPTBN1, PRDX1, AMPD1, SCCPDH, MLYCD, SAMM50, RPL17, DDX17, KRT10, SNRPD2, MT-ATP6, ENO3, MAOB, PSMD12, UBE2G1, GCSH, EIF4E, NDUFS1, HGS, PTRH2, RAB11B, NDUFAB1, ACAA2, RPLP2, RPS3, CUTA, PURB, GLRX5, SEC31A, LSS, PPM1A, RAB18, RPS3A, JPT1, S100A10, HNRNPA1, SH3BGRL, COPG1, CLPB, RPS9, TMEM38A, MYL3, IAH1, PRDX2, MRRF, PFKM, CACYBP, NUDC, UBE2I, RPL34, EIF4G2, NUTF2, EPDR1, NDUFA11, PCYOX1, LIMS1, PSMD10, RPS25, HNRNPA2B1, NDUFB1, SRM, IDH1, MFN1, EPM2A, PSMD6, RPL22, BAG6, TUBB2A, TUFM, AHSA1, FXYD1, NQO2, ANXA3, PBXIP1, TMA7, MYOM2, PPIA, CHCHD2, UQCRC2, REEP5, DYSF, EIF2S2, ERH, SGTA, RABL3, CARM1, XRCC6, NAA10, UFL1, EPHX1, NAP1L4, ATP5F1E, PGM1, CLIP2, RAD23B, COX11, CSNK2A1, CSTB, RPL32, MYH13, PICALM, GSK3B, SESN1, PDIA4, SNTA1, SLK, ALDOC, UQCRC1, TXNL1, NAMPT, PHKG1, FECH, CLPP, CISD2, NDUFB4, TFRC, HNRNPK, APMAP, RPL5, MAPK3, RPS8, LYRM7, RAB7A, SYNJ2BP, EEA1, ABHD16A, SPTAN1, PSMD1, TMEM120A, LDHB, ATP5F1C, AHCYL1, ANXA1, SLC37A4, GNA11, GPT, IDH3A, RPL27A, ACSL1, FAM185A, PTGR1, ARPC4, LACTB, IDH3B, TRDN, G3BP2, DUSP3, PRDX3, FLG2, PACSIN2, LRPPRC, NIT2, SMIM20, S100A6, GARS1, DYNLRB1, FNTA, TMEM198, AARSD1, VTA1, DBT, RNF7, PGLS, LRRC47, ACSS2, BLVRB, DHCR24, TRMT112, EGLN1, PLIN5, PLS3, VIM, RPS18, COXFA4, PFDN2, RPL3, CRYZ, TMEM143, FERMT2, MRPL46, PKM, NDUFA6, RPL4, TSLIG3B, ZNF33A, MOB4, SEPTIN9, GPD1, CTSZ, MAT2B, PPID, HP1BP3, PPP1R2, PIP4K2B, GDI2, CHMP1B, EIF3B, COX7A1, GBP2, PFN2, GPX1, MT-ND3, PLEKHF1, FHL1, FUS, GOT2, EEF1B2, TSNAX, FKBP3, SLC25A4, YWHAH, RPL24, PTPA, TUBB4B, S100A11, PNPT1, MDH1, PHKA2, MYL9, SYNGR2, RAB1B, KYAT1, PHB2, RHOA, GSTM3, CYCS, NDUFV3, NTMT1, SNTB2, USP13, SYNPO, PAK1, TNNI1, PDLIM1, RMDN1, ACYP2, PTGR2, CAPNS1, RTN4, EIF4A2, GABARAPL2, PGAM2, VDAC2, GUK1, ATPAF2, ANK1, RPS24, CLIP1, SPAG9, MRPL53, LIMCH1, CAP2, CUL4A, JPT2, GSK3A, SYNPO2, ATP6V1A, PCBD1, ABRAXAS2, FN3KRP, TMED2, SOD2, QDPR, ANXA6, ABHD6, MICOS10, TGM2, CORO6, GLRX3, RPS7, ADSS2, FUNDC2, AK1, MYBPC2, CARNS1, TMEM63A, HNRNPDL, MAPK12, ENO1, RGS12, UFD1, HSPE1, DECR1, PGP, DTD1, HDHD5, PCMT1, TRIM28, EIF5A, NOMO2, PGK1, STRAP, FLNB, RPLP0, B2M, MYBPC1, RDH11, MYO1C, PRKAR1A, EIF5, PSMB5, CAPRIN1, HSPA5, CCT7, UBE2B, ATP5PD, VAPB, NEXN, PSAP, TBCB, TIMM21, SRPRB, GLUL, HDDC2, NLN, RPSA, NLRX1, KLC1, MAP1LC3B2, ALDH1B1, SYNCRIP, VAMP2, PTGES2, GCN1, ATP2A1, ADPRHL1, PTMA, SURF4, NDUFB10, GALK1, TXNDC12, GORASP2, DHRS7, ETFB, PDIA6, ART3, COX5A, FBP2, COX17, NAPA, MPP1, RPA2, MAPK1, MLEC
Column: PHY2-14-e71141-s010.xlsx-SUPP_panel_A_cv_delta-gene

Paper: PMC13655361 (part 2 of 5)
